Paper: PMC4388453
Source: Rummagene, which extracts columns of genes from supplementary tables. Genes are given as human symbols even where the study used another organism, and not in the table's order.

Column: pgen.1005158.s011.xlsx-S3_Table_WithGeneName-Gene_Symbol
Caption: methionine-specific probe sets that included 568 induced and 338 repressed probe sets (Fig 2A; **S3 Table**)  The probeset list of methionine deprived specific response.(XLSX)  Click here for additional data file
Genes (695): ERBB2, ATRNL1, STK39, NONO, PLP2, PLCB4, HSD17B1, FLOT2, BORCS6, SETX, PCF11, OSBPL11, TAF15, RAB20, EMC6, LIG4, ALKBH4, SUPT3H, PES1, CXCL11, METTL18, DHX29, ZBTB3, THYN1, ABCF1, HDHD3, UVRAG, TLE2, SLC27A6, SLC35E1, NEFH, ORAI3, TPD52L1, NDUFB5, H3C12, PPAN, BAG5, ITGB4, DUSP22, DDX52, CSNK1G1, CAMK2B, DDAH2, RPP14, FBXO42, NUP210, P2RY2, ZNF16, DDX28, EXOSC4, SMIM7, MED7, CCND1, HOXB2, TRIM62, PTRH2, SMG8, ZNF696, LYPLA1, TCF7L1, TIA1, C19orf53, KDM2A, MPST, RTN4, DHRS4, TRAPPC6A, DDX24, TTC4, ZNF668, SPSB1, NFU1, DLST, EML1, SYNCRIP, INPP5A, H3C3, ZHX3, CIAO1, GLG1, ATXN7, MCF2L, TNFAIP6, TEX14, BSDC1, IRX5, MOCS3, BCAP29, RRP8, ZNF574, MZT2B, AKR1B10, PEX7, TGFBRAP1, TBC1D2, PSIP1, GREB1, ALDH3B2, ZNF318, MAOB, FEM1C, ALG13, FUBP1, METTL13, DHX34, CDK9, COL4A5, LYSET, HIRA, PEX16, ZMYM6, ITGAM, TRIP10, TCTA, NSD2, HNRNPA3, WWC3, THOC6, SRRM1, F8A1, H2AC16, CLDN9, HMBS, PEMT, TRIOBP, YY1AP1, PCP4, RYR1, NFIC, ESR1, TDRD7, EHD1, SLC39A9, IFT88, LAS1L, DAP, THAP7, NFE2L3, NDUFS2, RPL3, CETN3, PEX13, ZNF222, ZNF185, RNF141, NDUFAF7, PUS7, HMGA1, ABHD5, ZNF136, GPATCH1, MFSD12, DAG1, ENPEP, CASKIN2, SCAND1, ICA1, PRKACB, UBN1, YLPM1, SAR1A, SERPINB8, PAK2, TMEM131L, SHROOM2, ARHGEF10, APBA3, PRCC, MRPS17, MTCH2, MAP3K2, FBXW2, PRSS16, HMOX2, USP4, SLF2, SGSM2, MBNL3, MYBL1, HSPA4, SETD2, STYXL1, YJU2B, THOC7, UBL3, APC, PACSIN3, YY1, UBP1, ACOT9, AMACR, IMPDH2, TARBP1, NUP160, POLR1B, SART3, TINF2, PPP3CA, JADE2, GOLM1, GTF2B, EIF2AK1, PTEN, FJX1, HEXIM1, RABEPK, CCR1, PDPK1, FZR1, ZNF576, GDI2, IKBKE, BABAM2, MSX2, CXCL12, SS18, TGFBI, GPR107, SMUG1, DHRS12, YTHDF1, SUPV3L1, ZNF211, ARL4A, RHOF, SGSH, GOLGA5, BLZF1, TM9SF4, SAP30L, GFOD2, ZMYND8, RAB25, GSS, PRPF4, MCCC2, CALHM2, SRSF8, DZIP3, AMFR, VEGFC, SNRNP35, LGALS8, GFRA1, ARHGDIA, GMEB1, SEPHS1, MRPS2, C11orf68, AFTPH, TRIM38, SLC35A2, TSFM, H4C8, RLN1, PCBP2, PPP3CB, ALDH1B1, INTS15, CEBPZ, CATSPERB, UBE2G2, SLC61A1, SULT2B1, NR4A2, LRRC14, N4BP1, DOHH, SRSF11, TMEM38B, SHQ1, NUDT13, AKIP1, ZNF688, ZNF557, ME2, RNF170, FASTKD5, MAN1B1, TYW1, ZC3HAV1, ADAR, ZNF410, PBX3, LACTB2, BCKDHB, ST3GAL1, ASB6, DICER1, PIGH, CRTAP, GSTZ1, PRDM4, PLK3, GBP1, ARL2, SUMO3, TP53, NPEPL1, PDCD4, RBBP6, PDP1, BST2, GTPBP1, APOL6, BTN2A1, MGRN1, ZFX, RND1, THAP11, CHERP, ARHGAP35, MTCP1, KMT2D, FFAR2, ZNF408, CNOT4, HIC2, EOLA2, ZMYM2, HELZ, PMM2, ACP6, POLR3G, CDC42BPB, EOLA1, AGGF1, OSER1, PCIF1, SNX11, SPOUT1, CAMKK2, BRAP, OGFR, LONRF1, ACTL6A, ABCA3, CBY1, ZNF473, UGGT1, NUCB2, GRB7, SAFB2, ASB13, RHBDF1, SSRP1, TRAP1, MAPT, BRD2, TOR1AIP2, HERC5, THOC1, MAD2L1BP, TOR1A, HCFC2, TUT7, LRP12, TMPO, KLHL20, GPATCH3, TPM1, TBC1D5, EGR1, ZNF20, SURF1, SLC25A44, ZNF143, STX1A, ESS2, SLC2A4RG, RAD51C, LY6G5C, MSRB2, NPTXR, FAHD2A, MAPK7, CRYL1, ZNF24, TSSC4, LBR, NIPSNAP2, DNAJB1, ZNF432, CYTH2, HSF2BP, ZNF451, ZSCAN32, PBLD, ESYT1, DCAF16, DCTN2, RBMX, RGS3, THUMPD1, SCO2, MAP3K4, PSMD4, FBXL5, ADRM1, AK2, ANP32E, NFYA, H3C8, NOTCH1, HACL2, ATG13, HIKESHI, MMP24, SIRT5, EGLN2, MGAT2, RRAGA, C11orf71, MCAT, LYRM2, PGLS, TMEM11, MAP1S, SLC25A4, TREX1, NCOA1, GOLPH3L, IRF2BP1, CTPS2, JMJD6, ZNF232, MPPED2, AAR2, TRIM8, TCP11L1, NFATC1, COQ3, ZBTB43, EMP1, SNAPC4, RAD51D, TBC1D22A, TMEM127, ING2, IFNB1, NGRN, SLC30A9, POP7, RBM4, C21orf91, SMG7, ZNHIT2, SPATA2L, ZC3H3, GPR157, DNAJB6, AMMECR1, DPY19L4, ZMYM1, USP27X, TIAM1, H2AC13, RDH14, CDC42EP4, MINPP1, R3HCC1, MECP2, CTCF, TCIM, CHST3, CD2BP2, TAF1B, AKR1D1, USP15, KDM4B, RBM4B, FARP1, ZNF248, TMED1, ERAP2, MKRN1, PER1, IMP3, RNF25, KLHL21, NOD2, ABAT, ASB8, CLEC11A, GPC1, SLC25A28, ACY1, ZNF134, ELOA, RASAL1, IFT70A, PAXBP1, ZNF33B, COX10, EMC2, YEATS4, SOCS5, NUP214, ZIC1, MRM3, HOXC10, GLO1, S100A6, LCP1, ASH1L, RWDD2B, TFIP11, ASPH, HDAC4, SNIP1, ELL, MOGS, MKRN2, AAMDC, CWC25, MTSS1, SIRT4, TMEM259, FANCF, EIF5, HAUS4, H2AC14, ZGPAT, RECQL5, UBE2L3, EHMT1, ZCCHC14, ISG20L2, CTSB, NINJ1, NNT, EDRF1, TAF13, PACS2, RLF, XK, MAP3K11, METTL16, SLC25A15, SOD2, CD44, ZNF394, MAP3K7, PUS3, TTC9, DAPK3, MRPS34, FEZ1, PDE6D, SUN2, BCL7A, CAMSAP1, SH3BGRL, TRMT61A, ANAPC2, UBE2I, UBQLN2, DERA, PPP1R8, TBC1D10B, ZNF85, PI4KB, MYO9B, DIS3, LSM4, RNF103, ACE2, FAM149B1, TRIM26, CGA, MB, SAP30BP, RBM15B, CNTRL, BPHL, MCPH1, PLGRKT, RBM15, NXT2, ARHGEF5, NUP50, APOL2, TAF12, TRMU, TPRA1, ELMO2, NCAM2, MUL1, CITED2, ADNP2, RANBP10, PLA2G15, C14orf132, ZNF613, ATMIN, WAPL, ANGEL2, NSUN6, COX4I1, USE1, NIPBL, HPS6, POLI, UBTD1, ZNF654, IKZF5, CALM1, VARS1, EXOSC8, H3C7, PALLD, CIRBP, TIMM10B, DARS1, ISOC1, TXNRD3, ZNF350, KLHL27, OGT, XPO4, TOR1B, GOLGB1, DEPP1, STAT5B, MTF1, BBS4, GRPEL1, FBXO17, OPA3, THBD, TRANK1, ESD, CTBS, MED18, ANXA4, MKI67, SDHC, CREBZF, CALML4, EIF1AX, ZKSCAN5, SCAMP4, SMURF1, UBTF, WDR47, PHB1, CLP1, PLEKHF2, FAAP24, ERMAP, SENP5, LMF1, MAT2A, SPA17, TMPRSS3, THUMPD2, PRP4K, ID2, DDA1, BET1L, PURA, NAA16, HUS1, PCDH7, RABGEF1, SAMHD1, CEP76, PXMP2, HSD17B8, TLR2, PLGLB2, HCK, GRK6, KRT13, RNF216, SLC16A7, RBM34, DCLRE1C, UTP3, RNF40, GGCT, IPO5, TMX4, CGREF1, ATP2C1, RHOG, KPNA1, RANBP2, FAM174C, SF3A1, DPH1, MRPS12, FKBPL, FBXL15, ZNF324

Column: pgen.1005158.s009.xlsx-S9_Table_txt-Gene_Symbol
Caption: more than three different individual amino acid deprivation samples, 778 probe sets were selected (**S1 Table**)  The probeset list of common amino acid response (778 probesets).(XLSX)  Click here for additional data file
Genes (573): TGM2, CAMTA1, GPER1, GLA, MYBL2, IQCB1, EIF4EBP1, BRIP1, RAD54L, CLIP1, LTA4H, SLC1A1, CRYZ, UGT2B17, SOX9, NIBAN1, ACLY, MCM6, TMPO, CLIC4, MRE11, SEC31A, OTULINL, SAT1, OLFML2A, PYGL, NUP160, RIBC2, HSPA1A, R3HDM2, CCNE2, FAS, TAF1A, EIF4E2, CAP2, EBP, DDIT3, ATP2B1, S100P, CDC45, PER2, C6orf62, API5, H2AC6, STEAP1, LIAS, SLC1A4, GYG2, FBXO11, GOSR1, CARS1, TUBB4B, PIBF1, GLRA3, SLC22A4, N4BP2L2, PNKP, MYCL, SLC12A4, GDF15, PRPH, APOBEC3B, ASMTL, TRIP13, ATF3, SNX24, PCLO, SVIL, CTSV, SUOX, HSP90AA1, ALDOC, GALK1, MAGED1, CSTA, TSC22D3, PYCR1, UPF3B, PRLR, SPAG4, IER5, ALDH3B2, SLC1A5, SLC3A2, TAF1D, SNX7, MEX3C, MTHFD1, FA2H, EGLN3, HMOX1, BHLHE40, PRIM1, DNAJB9, BPGM, FEZ1, DHCR7, AIRIM, PHGDH, TYMS, TNFAIP2, WDR33, TMEM267, ACAT2, ABHD3, GINS3, SENP6, ZCCHC8, CHEK1, FANCA, HSD17B6, PIP5K1B, KDELR3, FANCG, CEP63, CSRP2, NASP, ELOA, CD44, KLF10, HRK, PTOV1, PMP22, INTS8, STXBP1, CDKN2C, POLA2, PLOD1, CENPQ, SHMT2, OASL, GJA1, KLF6, RND3, MCM5, OPTN, PDZRN3, CCT6B, ELOVL6, FIG4, LDLR, DHX9, DNA2, GREB1, CORO1A, UGT2B15, HSPA14, DHFR, SLC7A1, DLX2, UNG, BCL2L11, GOT1, IMPA2, FGFR4, LARP6, TMEM121, PCP4, KLF4, SYNCRIP, TES, AEN, COMMD4, NDRG2, INHBE, FDPS, PCNA, DHCR24, TCIRG1, PRPS2, IFIH1, KLF9, OAS3, GFOD1, PCLAF, KCNS3, GALNT12, BCL6, PSMB9, ICAM1, TCEA1, SRSF3, SNRNP25, MSMB, FZD2, RFC2, FIP1L1, GNB5, GMNN, TUBG1, MAGED4, RBM14, IFNGR1, LMO4, PPCDC, EPAS1, MICB, SRSF5, PTPRU, XPOT, ATF4, POLQ, SNRPA1, NEDD9, MCAM, CSE1L, ZFAND1, NDRG1, ALG6, ELF3, ECI2, MGLL, PPP1R15A, RFC4, LSS, TUBB6, MAP3K6, FASN, VAMP4, ANXA6, CCL20, H3C2, SOX4, TIPIN, SP110, PAICS, MNS1, MSH2, OGFR, PPP1R3C, MSH6, AHSA1, MED13L, CLGN, TNFRSF10B, RIOX2, LIG1, MCM7, PHLDA1, CLK4, RRS1, KCMF1, GINS1, LRP8, PCGF1, CALR, TIMP3, GSTO1, RAD51AP1, LXN, MCM2, EIF1, RFC5, NUPR1, RPA1, RIGI, FDFT1, IFIT1, NES, IL6ST, SACS, TMEM268, LDHB, HAUS7, CHAF1A, ADD3, TRIB3, RAB40B, ASF1B, PCBP2, SAMD9, YARS1, DOCK10, SLC7A11, GNG4, TPST2, BTG1, N4BP3, TNFAIP3, SLC29A1, CHRNA5, PSPH, ZNF140, SLC7A5, TMT1A, MSMO1, RSRP1, OAS2, SRSF2, TANC2, IRF1, CLK1, WIPF1, GABPB2, RXYLT1, HSD17B11, CKB, MAFF, MCM4, RET, RNASEH2A, PCDH8, LRIF1, ADH5, CDV3, ACTG2, SINHCAF, PDK3, CXCR4, RYK, IFRD1, SALL2, CDC42EP1, EFNA1, CRYBB2, TUBA4A, RELB, CBS, ETS2, FIRRM, KLHL24, PIR, CTNNAL1, ORC1, RAD51, TRMT13, NAV2, GINS2, NR3C1, POLE2, CTPS1, STAT1, BTG2, RIDA, PHTF1, PODXL, CRTC3, ENO2, BDH1, FAM114A1, PITX1, QPRT, HNRNPH3, RPL37A, HELLS, KCTD15, MICA, RIMS3, DSN1, IL17RB, IDI1, FANCI, KLF5, KIF3C, MYH10, MSRB1, GRB10, RASSF1, MTUS1, CARHSP1, HSPA1B, CLPB, CARD10, GEM, UST, DEPTOR, TUBB, EIF5, CPM, RNF146, FEN1, DHRS2, CEBPG, ZFR, IRF9, PHTF2, RCN1, ABCA12, ISYNA1, ARHGEF2, SQLE, TK1, LHX2, VRK1, TIMM9, SERPINH1, FLRT3, CCDC170, AMOTL2, PRELID3A, RAD54B, CD55, WDR76, SLC16A3, NFE2L1, GTPBP2, CCNG2, FHOD1, SPDEF, E2F5, OAS1, LPCAT1, PARP6, ASCL1, CACYBP, PPP4R3B, CSPG5, HSPA8, RRM1, NRGN, XYLT1, NECTIN3, ZMYM5, COLGALT2, POLR3C, CDK7, IFIT5, SFN, BRINP2, SRR, ADM, ANKRD11, CHAC1, MED26, MBOAT7, ATP2A3, NXN, PRIM2, LONP1, LIN7A, INSIG1, HLF, TGFA, KMO, YTHDC2, SLC25A1, CCNB1IP1, AARS1, RECQL4, U2AF1, PPP2R1B, VEGFA, RSL24D1, GINS4, SLPI, POLA1, BIRC3, ASS1, H2AC25, PRNP, OGT, VEZF1, JUNB, ASNS, BRINP3, RIOK3, RBCK1, LDAH, AKAP8L, MYCBP, HMGCS1, CCHCR1, STC2, STRN4, POP4, PRPF38B, EFNB3, DHRS3, SH3BGR, FAM117A, CIDEC, CYP1A1, SLC38A6, GADD45A, ACKR3, SNAPC1, AOX1, CENPI, MID1IP1, PPM1E, FGFR3, HSPA13, SKP2, SGPP1, PIGC, SCD, CDC25A, ABCA1, MAP1LC3B, F2RL1, PCDH7, RDH16, HPGD, LAMP3, HPRT1, TUBB3, ESRP1, TIMELESS, BRCA1, MAP2K6, WARS1, SULF1, TXNL4B, RRM2, TARS1, NRP1, MFAP2, POLD1, SYNE3, SPC25, JUN, DTL, SLC61A1, ANXA3, BLM, ADPRM, FN3KRP, HTRA1, TXNIP, IRF7, MIA2, LCN2, BCL3, DSCC1, UFM1, ZNHIT6, MTHFD2, HPF1, PLAC1, RNF41, KCNJ8, ATP2B4, ACD, PASK, NFIL3, NFATC2IP, MYBL1, RPS6KA2, KDM6B, NCAPG2, CDKN1A, SHCBP1, AOPEP, TNFRSF11B, COCH, HSPA2, SRSF7, FKBP1B, CDC6, WDHD1, H4C8, EXO1, MCM10, DNAAF1, OAT, MCM3, AGA, SAMD4A, C8orf33, DUT, HERPUD1, OVOL2, CEBPB, FADS1, DCLK1, STOM, IARS1, SFPQ, NFKBIA, TNF, NCAPD3, CENPU, CBX4
